Source: Rummagene, which extracts columns of genes from supplementary tables. Genes are given as human symbols even where the study used another organism, and not in the table's order.

Genes (19): FAU HTR1E PSMD1 RPS13 RPS15 RPS16 RPS17 RPS18 RPS19 RPS20 RPS21 RPS23 RPS24 RPS25 RPS26 RPS27 RPS28 RPS29 RPS5
Column: idrt-9-2016-011.nxml--SAMPLE_NO
Caption: activity, and positive hemolytic activity and 100% of gram-positive samples were nonmotile in nature (**Table 1**)  Standard biochemical tests of clinical isolates collected from pus sampleS1S2S3S4S5S6S7S8S9S10S11S12S13S14S15S16S17S18S19S20S21S22S23S24S25S26S27S28S29S30S31S32S33S34S35S36

Paper: PMC4756864
